Paper: PMC11423232
Gene lists read by software from the paper's tables and supplementary files (Rummagene). Names were converted to human gene symbols, whatever the organism studied; row order is not kept.

Column: ADVS-11-2304305-s001.pdf-4-Rb1
Genes (11): F8, F9, RBL2, F7, F5, F10, F11, F12, ATP5PF, F2, F3
